Source: Rummagene, which extracts columns of genes from supplementary tables. Genes are given as human symbols even where the study used another organism, and not in the table's order.

Genes (35): AKT1, AR, CASP8, CCL2, CCND1, CDK1, CDKN1A, CHRM2, CXCL2, CXCL8, EGF, EGFR, ESR1, F2, FOS, HSP90AA1, IFNG, IL1B, IL2, IL4, IL6, JUN, MAPK1, MAPK8, MYC, NCOA1, NR3C1, PPARA, PRKCA, PRKCB, RB1, RELA, TNF, TP53, VEGFA
Column: dddt-16-909.nxml--Hub_Gene_Name
Caption: used to finish the molecular docking. Detailed information of docking results was listed in **Table 2**  Molecular Docking ResultsQuercetinAKT1MAPK1JUNHSP90AA1TNFRELAIL6CXCL8EGFRCandletoxin APalmidin AKaempferolBeta-sitosterol

Genes (9): AKT1, CXCL8, EGFR, HSP90AA1, IL6, JUN, MAPK1, RELA, TNF
Column: dddt-16-909.nxml--Ligands

Paper: PMC8978578
